Paper: PMC11831513
Source: Rummagene, which extracts columns of genes from supplementary tables. Genes are given as human symbols even where the study used another organism, and not in the table's order.

Column: ADVS-12-2409416-s001.docx-0-Antibody
Genes (14): JAK1 MMP2 GAPDH JAK2 MMP9 MAP1LC3A GLI1 DUSP13B PTCH1 STAT3 TYK2 MCL1 BCL2 SHH
